Gene lists read by software from the paper's tables and supplementary files (Rummagene). Names were converted to human gene symbols, whatever the organism studied; row order is not kept.

Genes (9): BANK1, DNASE1, FCGR2A, ITGAM, KLRK1, MFGE8, RASGRP3, TNFRSF1B, TYK2
Column: v1.xml-Table_1-Gene

Paper: PMC5609811
